Paper: PMC7443741
Source: Rummagene, which extracts columns of genes from supplementary tables. Genes are given as human symbols even where the study used another organism, and not in the table's order.

Column: TRC2-6-e12078-s001.xlsx-Table_S30-Unnamed_6
Caption: Supporting Information  Click here for additional data file
Genes (1285): AAGAB, ABAT, ABCC3, ABCC5, ABHD10, ABHD2, ABHD5, ACAN, ACAT1, ACO1, ACOT9, ACOX1, ACP1, ACP2, ACSL3, ACTN1, ACTN2, ACTR3, ADA, ADAM19, ADAM30, ADAM8, ADAP2, ADCK2, ADD1, ADGRE2, ADGRE3, ADO, AFG2B, AGO1, AGO4, AGPAT5, AHCTF1, AHCY, AHSP, AIDA, AIF1, AIM2, AK2, AKAP13, AKAP17A, AKAP7, AKR1A1, ALDH9A1, ALOX5AP, AMPD2, AMT, ANKRD40, ANKZF1, ANP32A, ANPEP, ANXA11, ANXA2, ANXA3, ANXA4, ANXA5, AOC2, AOC3, AP1S1, AP1S2, AP3S1, AP5M1, APMAP, APOBEC3G, APOL3, APOL6, APTX, ARAP1, ARAP2, ARAP3, AREL1, ARHGAP19, ARHGAP25, ARHGEF10L, ARHGEF7, ARID1A, ARID3B, ARL6IP5, ARL8B, ARMC7, ARMCX3, ARPC1A, ARPP19, ASF1B, ASGR1, ATF3, ATF4, ATG101, ATG2A, ATG3, ATG5, ATOX1, ATP10A, ATP10B, ATP1B3, ATP2B4, ATP5F1B, ATP5F1C, ATP5MC3, ATP5PD, ATP5PF, ATP6V0E1, ATP6V1A, ATP6V1C1, ATP6V1G1, ATRAID, ATRN, ATXN1, ATXN2, ATXN3L, AZI2, B2M, B3GALT4, B4GALT1, BAIAP3, BAK1, BANP, BARD1, BATF3, BCL7B, BCORL1, BFAR, BHLHE40, BICD2, BIRC2, BLOC1S1, BLVRA, BNIP1, BPGM, BRCA2, BRD3, BRD7, BRD8, BST2, BTK, BTN3A2, BZW1, C11orf58, C1D, C1GALT1, C1GALT1C1, C1QA, C1QB, C1orf105, C1orf21, C1orf216, C2, C5AR1, C5orf22, CA1, CA4, CABIN1, CACYBP, CALCOCO1, CAMK1, CAMK2G, CAPG, CAPZA1, CAPZA2, CASP1, CASP10, CASP7, CASS4, CBR1, CBS, CBX5, CBX7, CCDC177, CCDC88C, CCDC90B, CCL2, CCNJ, CCNJL, CCR2, CCRL2, CD164, CD180, CD2AP, CD36, CD40, CD47, CD48, CD59, CD86, CD93, CDC27, CDC40, CDC42BPA, CDH2, CDH3, CDHR1, CDK19, CDK5, CDKL3, CDKN1C, CDKN2C, CEBPG, CELF2, CELSR2, CEP135, CEP15, CEPT1, CFAP45, CHCHD2, CHCHD3, CHD1, CHD4, CHD7, CHERP, CHMP2B, CHMP5, CHORDC1, CHST15, CIAO1, CIAO2B, CINP, CIRBP, CISD1, CISH, CKS1B, CLEC2B, CLEC4A, CLIC1, CLIC2, CLIC4, CLN5, CLN8, CLTA, CMC2, CMTR1, CNDP2, CNIH4, CNNM3, CNOT1, CNOT3, CNOT7, CNP, COA3, COG5, COLEC12, COMMD10, COMMD8, COMMD9, COPS2, COPS4, COPS5, COQ10B, COQ2, COQ8A, CORO1C, COX5A, COX5B, COX6A1, COX7A2, COX7A2L, COXFA4, CPA3, CPB2, CPD, CPSF7, CPT1A, CR1, CREB3, CREBBP, CREG1, CREM, CRISPLD2, CRKL, CRY2, CSAD, CSNK1A1, CSRP1, CSTF2T, CTDSP2, CTNNBIP1, CTSH, CTSL, CTSO, CUL1, CUX1, CWC25, CXCL10, CXCR2, CXCR4, CYB561, CYB5A, CYBB, CYCS, CYP4F2, CYP4F3, DAAM2, DAD1, DAPK2, DCAF10, DCLRE1C, DCPH1, DCPS, DCTN5, DCTPP1, DDIT4, DDRGK1, DDX31, DDX52, DDX60, DEGS1, DEK, DENND1A, DENND1B, DENND3, DERA, DESI1, DGKG, DGUOK, DHX34, DHX38, DHX58, DIABLO, DIS3, DLGAP2, DMAC2, DMAC2L, DNAJA1, DNAJA2, DNAJB12, DNAJB9, DNAJC15, DNAJC7, DNM1L, DNPEP, DOCK2, DPEP2, DPEP3, DRAP1, DRC3, DRG1, DST, DTWD1, DTX4, DUSP3, DUSP5, DUT, DYNC1H1, DYNC1I2, DYNLL1, DYNLT3, DYRK1B, EBAG9, ECI1, EED, EFNA4, EFR3A, EID1, EIF2AK2, EIF2S1, EIF2S2, EIF3I, EIF3M, EIF4E, EIF4E2, EIF4EBP1, EIF5, EIF6, ELMO1, EMC6, EMC7, EMG1, ENSA, EP300, EP400, EPB41L3, EPS15L1, ERCC6, ERH, ERN1, ERP29, ESD, ESR2, ETF1, ETFA, ETHE1, ETNK1, ETS2, ETV7, EVI2A, EXOSC9, EZH1, F5, FAM168B, FAM174C, FAM234B, FAM32A, FAM53C, FANCA, FANCL, FARS2, FCGR2B, FDX1, FEM1C, FEZ2, FGD2, FGL2, FIBP, FKBP5, FLII, FLNB, FLT3, FLVCR2, FMO4, FNBP1, FOXJ2, FOXO1, FRY, FUT4, GABARAPL1, GABRB1, GADD45B, GADD45GIP1, GALNT3, GART, GATAD1, GBP1, GCH1, GDI2, GFER, GGCT, GGCX, GGPS1, GIMAP4, GIMAP6, GLO1, GLRX, GLRX2, GLRX3, GLUD1, GMEB2, GMFB, GNAI3, GNB5, GOLT1B, GPATCH8, GPD2, GPN3, GPR157, GPR18, GPR65, GPX5, GRB10, GRK3, GSDMD, GSN, GSTA3, GSTK1, GSTO1, GTF2A2, GTF2E1, GTF2E2, GTPBP2, GYG1, GYPA, HAL, HAX1, HCCS, HDAC4, HDAC7, HDC, HEBP2, HERC5, HERC6, HEY1, HIKESHI, HIPK3, HLA-DMA, HLA-DMB, HLA-DPA1, HLA-DRA, HLX, HMGN4, HNMT, HNRNPC, HPF1, HPRT1, HPS5, HSBP1, HSP90AA1, HTR2A, HTRA1, HUS1, HUWE1, ICAM2, ICAM3, IDH1, IDH2, IDH3A, IDO1, IDS, IER5, IFI16, IFI27, IFI35, IFI44, IFI44L, IFI6, IFIH1, IFIT1, IFIT3, IFIT5, IFITM1, IGF1, IGF1R, IGF2BP3, IGF2R, IGFBP7, IGK, IL13RA1, IL15, IL15RA, IL16, IL1R1, IL1R2, IL1RN, ILF2, IMPA1, IMPA2, INHBB, INPP5A, INPP5D, INSIG1, INTS15, IQGAP1, IQSEC1, IRAG2, IRF7, IRS2, ISG15, ISG20, ISOC2, ITGA5, ITGAM, ITGAX, ITGB2, ITGB3, ITPRID2, IVNS1ABP, JAK1, JAK2, JARID2, KANSL1L, KARS1, KAT6A, KAT6B, KAT8, KCNK7, KCNMB1, KDM4B, KDM5A, KDM5B, KDM6B, KIAA0232, KIAA0319, KIAA0753, KIAA0930, KIF1B, KIF21B, KIF3C, KIT, KLF4, KLF7, KLHL21, KMO, KPNA1, KPTN, KRIT1, KRT18, KRT2, KYNU, LAIR1, LAMP3, LAMTOR2, LAP3, LAPTM4A, LASP1, LDHA, LEPROT, LGALS1, LGALS3, LGALS3BP, LIN7C, LMNB1, LMO2, LMO4, LMTK1, LPAR6, LPCAT1, LRRC37A3, LSM1, LSM4, LSM6, LSM7, LY6E, LY86, LYPLA1, LYRM1, LYRM2, LYSET, MACF1, MAD2L1BP, MADCAM1, MAEA, MAG, MAGOHB, MAGT1, MAML1, MAN2A2, MANBA, MANF, MANSC1, MAP2K6, MAP4K4, MAP7, MARCO, MAST3, MCFD2, MCTS1, MCUB, MDFIC, MECP2, MED12, MED13L, MED25, MED27, MED28, MED6, MEGF9, MEIS2, MET, MGAM, MGAT2, MGAT5, MGRN1, MGST3, MICB, MID1IP1, MINDY2, MKNK2, MLX, MLXIP, MMADHC, MME, MMP25, MMP9, MOB1A, MON2, MORC3, MPC2, MPDU1, MPPE1, MPV17, MPZL1, MR1, MRM2, MRPL11, MRPL12, MRPL13, MRPL15, MRPL16, MRPL17, MRPL19, MRPL23, MRPL3, MRPL33, MRPL40, MRPL44, MRPL57, MRPS11, MRPS12, MRPS14, MRPS15, MRPS16, MRPS18A, MRPS30, MRPS35, MRPS7, MS4A2, MS4A4A, MSMO1, MT1E, MT1F, MT1G, MT1H, MT1HL1, MT1X, MT2A, MTCH2, MTDH, MTF2, MTHFD2, MTMR11, MTMR3, MYDGF, MYH9, MYL12A, MYL12B, MYL6, MYO9B, MYOF, NAB2, NACC2, NANS, NASP, NBN, NCBP1, NCBP2, NCOA1, NCOA6, NCOR1, NDEL1, NDRG3, NDUFA5, NDUFA6, NDUFA7, NDUFA8, NDUFA9, NDUFAB1, NDUFB2, NDUFB4, NDUFB5, NDUFB7, NDUFS3, NDUFS6, NDUFS7, NDUFV2, NECAB2, NEDD9, NEUROD1, NFATC3, NFKBIE, NFRKB, NGRN, NHERF1, NHP2, NIBAN1, NIP7, NIPBL, NKAPD1, NKTR, NLRP1, NLRX1, NMI, NOD1, NOL12, NOL7, NOTCH1, NPC2, NPEPPS, NPFFR1, NPRL2, NRAS, NRIP1, NSDHL, NSFL1C, NSL1, NTRK2, NUBP1, NUDT15, NUDT21, NUP98, NXT2, OAS1, OAS2, OAS3, OASL, OGFOD3, OLA1, OLAH, OR12D2, ORAI2, ORC1, ORM1, ORMDL2, OSBPL2, OSTM1, OXTR, P2RX4, P2RX7, P2RY14, P4HA1, PACS1, PADI4, PAIP1, PAK2, PALLD, PANK2, PAOX, PAPOLA, PARP11, PARP12, PARP3, PARVA, PAWR, PCBD1, PCBP3, PCCB, PCLAF, PCMT1, PCNA, PCNX1, PDCD10, PDE3B, PDE4B, PDE6D, PDIA6, PDLIM5, PDP1, PEA15, PECAM1, PEX19, PFDN1, PFDN2, PGAP1, PGCKA1, PGK1, PHACTR2, PHC2, PHF11, PHF2, PHF20, PHKA2, PHLDA2, PIGC, PIGK, PIGL, PIK3CD, PIN1, PITPNA, PKNOX1, PLA2G15, PLA2G4A, PLAA, PLAAT4, PLAC8, PLCG2, PLD1, PLEKHA5, PLEKHF2, PLEKHG3, PLGRKT, PLK3, PLPBP, PLSCR1, PMAIP1, PMVK, PNP, PODNL1, POGK, POGZ, POLB, POLE3, POLR2A, POLR2C, POLR3D, POMP, POP4, POT1, PPA1, PPA2, PPFIA1, PPM1F, PPM1H, PPP1R12B, PPP1R8, PPP2R1B, PPP2R5C, PPP3CA, PRDM2, PRDX1, PRDX4, PRKAG1, PRKDC, PRPF40A, PRPF8, PRPS2, PRR14, PRRC2B, PSG1, PSMA1, PSMA2, PSMA4, PSMA5, PSMB2, PSMB5, PSMB6, PSMB7, PSMB8, PSMB9, PSMC2, PSMD10, PSMD14, PSMD8, PSME3, PTAFR, PTGES3, PTOV1, PTP4A1, PTP4A2, PTPN2, PTPRO, PUS3, PYGL, QRSL1, RAB11FIP1, RAB29, RAB36, RAB8A, RAB8B, RABGAP1L, RAF1, RALA, RANBP1, RANBP2, RAP1B, RAP2C, RAPGEF2, RASGRP3, RASSF2, RBBP4, RBCK1, RBM25, RBM7, RBM8A, RBX1, RCHY1, RER1, RERE, RFC2, RFK, RFX5, RGL1, RGS2, RIGI, RIN2, RIPK2, RIPOR2, RMDN1, RMND5A, RMND5B, RNASE2, RNF114, RNF130, RNF138, RNF41, RNF44, RNF7, RPAP3, RPF1, RPGRIP1, RPL18, RPL9, RPP25, RPP30, RPS6KA5, RRAS, RRP7A, RSAD2, RSL1D1, RTCA, RTCB, RTN3, RTP4, RTRAF, RUFY3, SAMD4A, SAMD9, SAMHD1, SAMSN1, SAP130, SAR1B, SAT1, SCAF11, SCAP, SCARB2, SCCPDH, SCD5, SCNN1A, SCO2, SDC2, SDF2L1, SDHAF1, SDHC, SEC14L1, SEC16A, SEC24D, SEC61A2, SEC61B, SEC61G, SELENOT, SEMA4D, SEMA7A, SEPHS2, SERINC1, SERINC3, SERP1, SERPING1, SETD1B, SF3A1, SF3B5, SFSWAP, SFTPB, SGK1, SH3BGRL, SHC3, SHFL, SIGLEC1, SIK1, SIPA1L3, SIRPA, SIRPB1, SKI, SKIL, SKP1, SLC12A6, SLC16A5, SLC17A7, SLC18A2, SLC25A24, SLC25A28, SLC25A46, SLC27A2, SLC2A6, SLC30A6, SLC31A1, SLC35A3, SLC35E3, SLC38A6, SLC50A1, SLC7A7, SLCO3A1, SMARCA4, SMARCB1, SMARCC2, SMCO4, SMIM7, SNAPC3, SNAPC5, SNF8, SNRNP40, SNRPB2, SNRPC, SNRPD3, SNTB2, SNX16, SNX2, SNX3, SNX6, SOCS1, SON, SORL1, SORT1, SOX4, SP100, SP110, SP140, SP2, SPATS2L, SPCS2, SPCS3, SPEN, SPINT1, SPTAN1, SPTSSA, SQLE, SRBD1, SRD5A1, SREK1IP1, SRI, SRP72, SRPK2, SRSF10, SSB, SSH1, SSH3, SSPN, SSR1, SSR2, ST3GAL4, ST3GAL5, STAM2, STAT1, STAT5B, STAT6, STEEP1, STIM1, STIMATE, STK16, STOM, STOML1, STX16, STX17, STX18, STX8, SUCLG1, SUGP2, SULT2A1, SUMO1, SUMO3, SUPT6H, SUSD6, SVIL, SZRD1, TACC1, TACC3, TAF10, TAF4, TAF7, TALDO1, TANC2, TANK, TARBP2, TBCA, TBCC, TBL1X, TBL1Y, TBPL1, TCF20, TCF4, TCN2, TCTA, TDRD7, TENT5A, TES, TET3, TFAM, TFEC, TGFB2, TGOLN2, TGS1, THBD, THBS3, THOC6, THOC7, TIGAR, TIMELESS, TIMM10, TIMM13, TIMM17B, TIMM50, TLE1, TLR7, TMBIM4, TMCC1, TMCO1, TMED10, TMED5, TMED9, TMEM123, TMEM127, TMEM147, TMEM160, TMEM184B, TMEM184C, TMEM208, TMEM255A, TMEM268, TMEM43, TMEM50B, TMEM62, TMEM70, TMEM9B, TMPO, TMSB10, TMX1, TMX2, TMX4, TNFAIP6, TNFSF10, TNIP2, TOR3A, TPI1, TPMT, TPSB2, TPST1, TRAFD1, TRAM1, TRAPPC3, TRHR, TRIAP1, TRIM14, TRIM22, TRIM38, TRIM5, TSC1, TSC22D3, TSNAX, TSPAN31, TTC28, TTLL4, TUBA4A, TUBG1, TXN2, TXNL1, TYK2, UBE2D4, UBE2E1, UBE2J1, UBE2L3, UBE2L6, UBE2N, UBE2Z, UBE4B, UBFD1, UBN1, UBR2, UBR5, UCHL3, UEVLD, ULK1, UPB1, UPP1, UQCR11, UQCRC2, UQCRFS1, UQCRQ, UROD, USP10, USP18, USP25, USP7, USP9X, UTP11, UTP18, VAMP1, VAMP4, VAMP5, VAMP7, VAMP8, VCL, VCP, VIPR1, VPS13D, VPS37A, VRK2, VWA5A, VWF, WDR41, WDR70, WDR91, WIPF2, WNK1, WSB2, WTAP, WWC3, WWP2, XAF1, XPC, XPO6, YIPF5, YKT6, YLPM1, YME1L1, ZBP1, ZBTB16, ZC2HC1A, ZC3H4, ZFP36L2, ZFYVE9, ZMIZ1, ZMYM6, ZNF207, ZNF22, ZNF224, ZNF24, ZNF267, ZNF277, ZNF394, ZNF426, ZNF430, ZNF516, ZNF593, ZNF609, ZNF706, ZNHIT1, ZNRD2, ZPR1, ZSWIM8, ZXDC, ZZEF1
